Paper: PMC8465286
Gene lists read by software from the paper's tables and supplementary files (Rummagene). Names were converted to human gene symbols, whatever the organism studied; row order is not kept.

Column: healthcare-09-01214.nxml--Acronym
Caption: **Table 4**  Varimax with Kaiser Normalization Rotated principal component analysis1LCTNRCEDSMCNSDASLDCMSCS
Genes (7): CS DYM LCT LUM MTR NCOA6 SLC17A5
